Paper: PMC5442252
Gene lists read by software from the paper's tables and supplementary files (Rummagene). Names were converted to human gene symbols, whatever the organism studied; row order is not kept.

Column: 10585_2017_9848_MOESM4_ESM.xlsx-Blad1-Unnamed_1
Caption: Supplementary Table 2
Genes (409): ABCA1, ABCA6, ABI3, ACVRL1, ADA2, ADAM17, ADAP2, ADCY4, ADORA2A, AGPAT4, AHR, AIRE, AKNA, AKR1B1, AKR1D1, ALG1, ALG10B, AMOTL2, ANKRD30B, ANKRD35, AP1S2, APLNR, APOBEC3D, APOBEC3G, ARAP1, ARHGAP23, ARHGAP30, ARHGAP4, ARHGDIB, ARHGEF2, ARHGEF5, ARHGEF6, ARID3A, ARRDC5, ASAP1, ATG12, ATG16L2, ATG4B, ATP2B4, ATP5MJ, ATP6V1B2, BCDIN3D, BNIP1, C1QA, C1QB, C1QC, C1orf162, C1orf54, C2orf69, CARD8, CARD9, CARNMT1, CAV1, CBY1, CCDC88A, CCDC93, CCL5, CCM2L, CCR6, CCT7, CD163, CD1D, CD247, CD3D, CD4, CD53, CD68, CD74, CD79B, CD93, CDAN1, CDH5, CDPF1, CEP164, CERK, CFAP418, CGRRF1, CHD4, CLEC14A, CLEC1A, CLIC6, CNN2, COL15A1, COL4A1, COQ6, CORO1A, CORO1C, CORO7, CPT1C, CRCP, CREB1, CRYL1, CS, CSF1R, CSF2RA, CTBP1, CTIF, CTSB, CTSC, CYBA, CYTH4, DAB2, DAPP1, DCHS1, DENND4B, DHRS4L2, DISC1, DLGAP4, DMC1, DNAJC19, DNAJC28, DOCK11, DOCK2, DPP7, DPP9, DPYSL2, DTD2, DYNLT5, EAPP, ECSCR, EEF1B2, EHBP1L1, EIF4G3, ENG, ENTPD1, ENTPD6, EPN3, ERP29, ETS1, EXTL3, FAM124B, FAM177A1, FAM86B1, FARSB, FES, FGD2, FGD3, FGD5, FKTN, FMNL3, FOXA1, FXYD5, FYB1, FYN, G3BP2, GABPB2, GAL3ST4, GAS6, GDPD5, GFOD1, GIMAP1, GIMAP4, GIMAP5, GIMAP7, GIMAP8, GJC1, GMIP, GNB4, GPR65, GPRIN3, GPSM3, GRAP, GRK5, GRPEL1, GZMA, GZMH, H2AC25, HACD3, HAUS2, HAVCR2, HCLS1, HCST, HEPH, HLA-A, HLA-DPB1, HOXA2, HTRA4, IFFO1, IFNAR2, IGFBP7, IL10, IL10RA, IL12RB1, IL16, IL18, INIP, INPP5B, INPP5D, IRAK3, IRF8, ITGA5, ITGB2, ITIH5, ITSN1, IVNS1ABP, JAM3, JUP, KCNN3, KIAA0319L, KLF13, KLHL3, KLRB1, KLRD1, LAT, LDB2, LILRB1, LILRB3, LIME1, LIMS2, LMCD1, LTB4R, LTBP2, LY96, LYL1, LYSET, LYST, MAEA, MCAT, MCM8, MCOLN1, MCRIP2, MFGE8, MFNG, MGAT2, MGP, MKNK1, MLKL, MMRN1, MPI, MRPL44, MS4A6A, MSH3, MSN, MTMR12, MUTYH, MYO7A, MYO9B, NAAA, NCF4, NCKAP1L, NECAB3, NELFB, NES, NKG7, NR1H3, NUAK1, NUDT19, NXF1, ORC6, OSBPL3, P2RX7, P2RY8, PARVG, PCBD1, PCGF1, PDCD2, PDCD7, PDE12, PDE2A, PDE4C, PDE5A, PDGFRB, PDPK1, PEAR1, PECAM1, PEMT, PHIP, PHLDB1, PIGH, PIGO, PIGY, PIK3CD, PIK3CG, PILRA, PKP3, PLCG2, PLCL2, PLEKHA2, PLEKHO1, PLXND1, PMEPA1, PNPLA6, PNPT1, PODXL, POFUT1, POLD2, POLDIP2, PPA2, PPDPF, PPP1R16B, PPP1R18, PPP6R1, PRDX3, PRICKLE2, PSEN1, PSMB5, PTBP3, PYCARD, RAB3C, RASAL3, RASGRP2, RASIP1, RASSF2, RASSF4, RAX2, RBM12, RCSD1, RELA, RFTN1, RNASE6, RNF135, ROCK2, ROR2, RORC, RPL12, RPL19, RPL27, RPL3, RPL32, RPLP0, RPS2, RPS5, RPS8, RUNX3, SAMD3, SASH3, SCAND1, SEC23B, SFT2D1, SGIP1, SGMS1, SH2B3, SH2D3C, SH3KBP1, SHANK3, SHCBP1, SIM2, SIRPA, SLAMF7, SLAMF8, SLC16A12, SLC16A5, SLC1A3, SLC25A1, SLC35F6, SLC43A3, SLC46A1, SLC46A3, SLC7A7, SLCO2B1, SLF2, SNU13, SNX6, SSH2, ST6GALNAC4, ST8SIA4, STAB1, STAT2, STAT4, STAT5A, STK10, STK38, STOM, STX2, STX5, SULT1A1, SULT1A3, SYNE3, SYNPO2, TBC1D10C, TCF4, TEK, TENM4, TIE1, TLR10, TM6SF1, TM9SF1, TMED10, TMEM128, TMEM141, TMEM156, TMEM161A, TMEM176B, TMEM191B, TMEM192, TMEM44, TMEM51, TMEM87B, TNFRSF1B, TNFRSF25, TNFSF14, TOB1, TOR4A, TPCN1, TRIM38, TRMT10A, TXNDC16, TYK2, UNC13D, USP22, VWA5A, VWF, WAS, WBP1, WDR20, ZNF174, ZNF486, ZNF652, ZNF674
